Paper: PMC6736844
Source: Rummagene, which extracts columns of genes from supplementary tables. Genes are given as human symbols even where the study used another organism, and not in the table's order.

Column: 41419_2019_1911_MOESM5_ESM.docx-0-Gene; 41419_2019_1911_MOESM6_ESM.docx-0-Gene_symbol
Caption: (Olympus, Tokyo, Japan). The target sequences and corresponding shRNA sequences are listed in Table **S3**  Table S3
Genes (10): NMD3, CDC16, LTA4H, IDH2, RRM1, ODF2, PLP2, LAMC1, RHOBTB3, RPS27
